Paper: PMC8898838
Source: Rummagene, which extracts columns of genes from supplementary tables. Genes are given as human symbols even where the study used another organism, and not in the table's order.

Column: Table2.XLSX-Sheet1-ID
Caption: Click here for additional data file
Genes (171): TP73, ATM, PYCR1, PCMT1, ATF2, CDKN2B, TRAP1, MIF, TGFB1, SIRT6, PPARG, APTX, FOS, PRKCA, LEPR, DLL3, EEF2, WRN, SPRTN, CSNK1E, NFKBIA, TERF1, MTOR, HBP1, CDC42, SST, PTEN, LMNA, IRS1, CEBPB, NCOR1, CEBPA, EGR1, EIF5A2, CDK7, H2AX, MYC, ARHGAP1, CTNNB1, PLCG2, HSF1, AGTR1, DGAT1, HESX1, CETP, HSPD1, S100B, UCP3, GSR, GSTP1, RPA1, JUN, PDGFRA, PPARGC1A, ERCC2, CLOCK, COQ7, APP, PIK3R1, IGF1, E2F1, IGF2, ERCC1, SIN3A, KL, HIF1A, LMNB1, SHC1, FOXO4, IL6, GCLC, CDKN1A, SQSTM1, CTF1, PLAU, AIFM1, SP1, RICTOR, HDAC3, BDNF, HSP90AA1, PPARA, EGF, POLB, TP63, CAT, NRG1, BAX, BMI1, EGFR, PTPN11, CLU, GHRHR, PTK2B, HDAC1, TPP2, NFKB1, IGFBP2, MXI1, PPM1D, PIK3CA, GPX4, GCLM, NUDT1, MSRA, BMAL1, TAF1, RET, CDKN2A, UCHL1, NOG, EFEMP1, POLD1, JAK2, HRAS, TP53BP1, CHEK2, FOXM1, MAX, ERCC4, IL7, FOXO1, RB1, BCL2, APEX1, NFE2L2, NGF, HOXC4, NFE2L1, IGFBP3, BUB3, STAT5A, HOXB7, TOP2A, RAD51, TXN, FGFR1, BUB1B, SIRT7, HIC1, VEGFA, TCF3, PIN1, NFKB2, STAT5B, POLA1, MAPK3, FAS, EEF1E1, RGN, ADCY5, CCNA2, APOE, SNCG, MAPK14, PPP1CA, EPS8, HTRA2, HSPA9, PTGS2, STK11, CDK1, FEN1, HMGB1, ZMPSTE24, SDHC, VCP, NR3C1, NGFR, BLM, UCP2

Column: Table1.XLSX-Sheet1-GHR
Caption: Click here for additional data file
Genes (305): UCP2, MLH1, LMNB1, SERPINE1, TBP, IFNB1, PRKCA, CDKN2A, NFKB1, C1QA, UBB, MAPK8, FEN1, XPA, NCOR2, CHEK2, SIRT3, BSCL2, ERCC3, PIK3CA, TGFB1, IGFBP2, PSEN1, NRG1, CLU, MXD1, EGF, MAPK9, ATM, EEF1E1, HIF1A, ZMPSTE24, GSK3B, PPARGC1A, MAPK3, SOD1, SSTR3, CDK1, FOXO3, E2F1, HDAC2, TOP3B, TOP2A, TOP2B, PPARA, CDKN1A, ABL1, CACNA1A, TRPV1, GHRH, CTF1, KL, UCP3, CDK7, SP1, VCP, NGFR, RET, NFKB2, HBP1, MIF, PYCR1, PTPN1, LEP, GRN, ELN, NFE2L2, TP53, IGF1R, EGFR, FOXO1, DBN1, PDGFRA, GRB2, TP53BP1, CCNA2, BAK1, PCNA, NGF, AIFM1, RGN, NFE2L1, TOP1, PLAU, PLCG2, LRP2, SIN3A, MT-CO1, NOG, HMGB2, TNF, HSPA1A, RICTOR, GPX4, GSTA4, MYC, EPS8, BLM, STUB1, LMNA, BCL2, IL2RG, TAF1, HMGB1, HSPA1B, ATF2, PON1, EPOR, SST, TPP2, UCHL1, STAT3, TFDP1, MED1, SIRT1, TERF2, MAPT, PMCH, STK11, RELA, CDKN2B, RECQL4, INSR, TFAP2A, PTEN, HSPA9, CSNK1E, EMD, STAT5A, JAK2, GSS, ERCC5, PDGFB, ERCC6, RAE1, ATP5PO, HIC1, PPM1D, HTT, PIN1, SDHC, LEPR, VEGFA, HELLS, RAD51, CNR1, PDPK1, JUN, PRDX1, SUN1, PTK2, BRCA1, CDC42, SQSTM1, CEBPA, CLOCK, FGF23, EEF1A1, BMI1, TP73, PDGFRB, DDIT3, S100B, IRS2, INS, SIRT6, PEX5, TRAP1, ERCC2, MDM2, YWHAZ, RB1, H2AX, PIK3CB, IL2, DLL3, PTGS2, PROP1, PML, XRCC6, APOE, FOS, GHRHR, PARP1, CCN2, PCMT1, MSRA, FOXM1, SLC13A1, CETP, IGF1, PIK3R1, APTX, CEBPB, SOD2, MT1E, IKBKB, POU1F1, UCP1, ERCC8, NR3C1, ERCC1, APEX1, HTRA2, IGF2, HSPA8, ATR, HESX1, HOXB7, HSP90AA1, HSPD1, KCNA3, SNCG, MTOR, ARHGAP1, FGF21, AR, HRAS, TERT, CAT, CREB1, HSF1, GSK3A, POLD1, A2M, DGAT1, NCOR1, EP300, BRCA2, POLG, SHC1, IGFBP3, SPRTN, IL6, MAPK14, EEF2, RPA1, COQ7, POLB, GH1, ESR1, FLT1, PRKDC, EGR1, PPARG, AGTR1, BUB1B, XRCC5, NBN, HDAC1, BDNF, PPP1CA, CREBBP, MAX, BAX, TCF3, SOCS2, APP, APOC3, FGFR1, HDAC3, CISD2, GPX1, RAD52, FAS, PTK2B, ADCY5, UBE2I, PTPN11, GSR, SIRT7, ERBB2, EFEMP1, GCLM, TXN, BMAL1, GCLC, FOXO4, IL7R, NFKBIA, MXI1, CTNNB1, GTF2H2, IL7, HOXC4, TERF1, PCK1, AGPAT2, IRS1, PRKCD, WRN, NUDT1, TP63, SUMO1, BUB3, JUND, EIF5A2, GDF11, PAPPA, AKT1, ERCC4, POLA1, STAT5B, GSTP1, MAP3K5

Column: fmolb-09-803474.nxml--Ageing-relevant_genes
Caption: cox regression models were conducted and identified 43 prognostic ageing-derived genes in prostate cancer (**Table 2**)  Univariate cox regression models identify prognostic ageing-derived genes in prostate cancerUBE2G2LLGL2RBM39JPT1HPRT1AKR1C3PBLDAHSA1NUP62FUSSAFB2FN3KRPGSK3AU2AF2PSEN2SRCCIZ1C9orf78ARGLU1ASNSMTA1NOP58NELFCDSRSF2ATF5HSPD1LUC7L3POLE3GNL3PPIFEIF2S2AL354710.2YBX1PNNAP000844.2SLBPNCBP2BNIP3H2AFZSHMT2SAPCD2RPS6KA4TDP2
Genes (21): BUB1B, HOXB7, H2AX, TRAP1, RAD51, BUB3, CDK1, SIRT7, AIFM1, HSPD1, CCNA2, EGR1, MYC, TCF3, HESX1, DLL3, BLM, E2F1, FEN1, NFKB2, MAX

Column: fmolb-09-803474.nxml--Gene
Genes (41): NCBP2, U2AF2, SLBP, PPIF, AKR1C3, NUP62, CIZ1, SRSF2, ASNS, FUS, POLE3, RBM39, FN3KRP, HPRT1, RPS6KA4, GSK3A, SRC, JPT1, ARGLU1, AHSA1, NOP58, C9orf78, ATF5, PBLD, EIF2S2, BNIP3, SAFB2, UBE2G2, SHMT2, TDP2, GNL3, H2AZ1, NELFCD, PNN, PSEN2, MTA1, YBX1, HSPD1, LUC7L3, LLGL2, SAPCD2
